Source: Rummagene, which extracts columns of genes from supplementary tables. Genes are given as human symbols even where the study used another organism, and not in the table's order.

Genes (20): HLA-DRB4, HLA-DRA, HLA-DMA, HLA-DPB1, HLA-F, HLA-DQB1, HLA-DMB, HLA-B, HLA-E, HLA-A, HLA-G, HLA-DRB1, HLA-C, HLA-DQA2, HFE, HLA-DOA, HLA-DQB2, HLA-DOB, HLA-DRB3, HLA-DPA1
Column: mmc1.docx-1-Name_of_human_leukocyte_antigens
Caption: Multimedia component 1

Genes (22): CD80, CD274, TNFSF4, CD226, SIRPA, TNFRSF14, CD96, ICOS, CTLA4, TIGIT, CD40, LAG3, CD47, CD86, CD28, HAVCR2, CD276, IDO1, BTLA, TNFRSF18, PDCD1LG2, CEACAM1
Column: mmc1.docx-1-Name_of_immune_checkpoints
Caption: Multimedia component 1

Paper: PMC10025929
